Source: Rummagene, which extracts columns of genes from supplementary tables. Genes are given as human symbols even where the study used another organism, and not in the table's order.

Genes (5): GAPDH, BCL2, TP53, IL6, BAX
Column: 40360_2025_Article_1053.nxml-Table_1-Gene

Paper: PMC12817848
